Paper: PMC7728285
Gene lists read by software from the paper's tables and supplementary files (Rummagene). Names were converted to human gene symbols, whatever the organism studied; row order is not kept.

Column: ppat.1009028.s007.xlsx-Clusters-ensembl_id; ppat.1009028.s007.xlsx-Clusters-Gene
Caption: hr timepoint (III; ‘Secondary’). Complete gene sets for each cluster are provided in supplementary **S5 Data**  Clusters of cellular genes up-regulated in response to DNA.(XLSX)  Click here for additional data file
Genes (155): ABCD1 ADM2 AIM2 APOBEC3A APOBEC3F APOBEC3G APOL1 APOL2 APOL3 APOL6 ATF3 B3GNT7 BATF2 BBC3 BIRC3 BTN3A1 BTN3A2 BTN3A3 C17orf67 CALHM5 CBR3 CDKN2C CEACAM1 CHAC1 CLEC17A CLEC7A CMPK2 COL8A1 CPEB3 CSF1 CX3CL1 CXCL10 CXCL11 DCLRE1C DDIT3 DHX58 DNAJB9 DOK1 EPSTI1 ERAP2 ETV7 EXOC3L1 FGF2 FNDC3A FRMPD1 FZD4 GBP1 GBP4 GCA GMPR GRB10 HCAR2 HCAR3 HERC5 HERPUD1 HES7 HRH2 HSH2D HSPA6 IFI44L IFIH1 IFIT1 IFIT2 IFIT3 IFNL1 IFNL2 IL15 IL15RA IL4I1 IL7R IRF1 IRF2 ISG20 JAK2 KCNQ4 KLHDC7B KPLCE LAMP3 LGALS9 LIN52 LMO2 LYSMD2 NCF2 NCOA7 NEURL3 NFE2L3 NKX3-1 NLRC5 NMI NOCT NT5C3A NUPR1 NXPH3 OAS1 OASL OTUD1 PARP14 PCGF5 PDCD1LG2 PGF PLAAT2 PLAAT4 PLEKHA4 PMAIP1 PODXL PPM1K PRICKLE2 PRR15 PRSS23 PTGER4 RASGRP3 RBM43 RHEBL1 RIGI RIPOR2 RNF122 ROBO4 RPS6KA5 RSAD2 RTP4 RXRG SAMD9L SAMHD1 SECTM1 SEMA3D SIDT1 SLC15A3 SLC2A12 SLC8A2 SP140L ST8SIA4 STC2 SWT1 SYNPO2L TENT5A TENT5C THEMIS2 TLR3 TMEM106A TMEM140 TNFRSF8 TNFSF10 TNFSF15 TNFSF18 TRANK1 TRIM5 USP18 VANGL2 VLDLR WARS1 XAF1 ZBTB32 ZC3HAV1 ZFYVE26 ZNF165

Column: ppat.1009028.s005.xlsx-DEGs-pGL3_4hr_vs_H2O_n_2_142_DEGs_padj_0_05
Caption: hr post-transfection, 142 genes (95 up and 47 down) were differentially expressed (Fig 3A, **S3 Data**)  Differentially expressed genes, with gene symbol and description annotations, as well as the full differential gene expression results in additional sheets.(XLSX)  Click here for additional data file
Genes (138): ADAMTS1 ADRB2 AMOTL2 APOBEC3C APOL1 APOL2 APOL6 ATF3 BBC3 BCL9L BTG2 C9orf78 CCNG2 CEACAM1 CEBPD CHAC1 CITED2 CLCF1 CLTB CXCL10 CXCL11 DCLRE1C DDIT3 DDIT4 DHX58 DKK1 DLX2 DUSP5 DUSP7 EMP1 EPHA2 ERAP2 ETV3 FABP5 FAT1 FBXW5 FLRT3 GADD45B GADD45GIP1 GRHL1 GRHL3 H2AJ HAS3 HCAR2 HCAR3 HERC5 HERPUD1 HMGN5 HRH2 IER5 IFIH1 IFIT1 IFIT2 IFIT3 IFNL1 IFNL2 IGFBP6 INAVA IRF1 ISG15 ISG20 ITGB1 KLF5 KRT14 KRT16 LMO4 LOC102724428 LRRC8A MAP4K4 MIDN MXD1 NECTIN4 NET1 NEURL3 NOCT NOP53 NOSIP NUPR1 NXPH3 OASL OTUD1 PGF PGP PIM1 PIM3 PLAU PLAUR PLEKHA4 PLEKHH3 PLK2 PMAIP1 PPM1K PPP1R15A PPP4C PRR15 PRR5L PRSS23 PSMC4 PTGER4 RBM10 RBM47 RHEBL1 RHOB RIGI RNPEPL1 RSAD2 RWDD1 S100A9 S1PR5 SAMHD1 SDC4 SEMA4B SERPINE1 SGK1 SLC25A25 SLC25A37 SP6 SSH1 TENT5A TENT5B TNFSF10 TNFSF15 TNIP1 TRIB1 TRIM33 TXNIP TYMP UBC UPF2 UPF3B WARS1 XBP1 ZBTB32 ZBTB7B ZC3HAV1 ZNF703 ZNF750 ZNFX1

Column: ppat.1009028.s005.xlsx-DEGs-Unnamed_7
Genes (137): ADAMTS1 ADRB2 AMOTL2 APOBEC3C APOL1 APOL2 APOL6 ATF3 BBC3 BCL9L BTG2 C9orf78 CCNG2 CEACAM1 CEBPD CHAC1 CITED2 CLCF1 CLTB CXCL10 CXCL11 DCLRE1C DDIT3 DDIT4 DHX58 DKK1 DLX2 DUSP5 DUSP7 EMP1 EPHA2 ERAP2 ETV3 FABP5 FAT1 FBXW5 FLRT3 GADD45B GADD45GIP1 GRHL1 GRHL3 H2AJ HAS3 HCAR2 HCAR3 HERC5 HERPUD1 HMGN5 HRH2 IER5 IFIH1 IFIT1 IFIT2 IFIT3 IFNL1 IFNL2 IGFBP6 INAVA IRF1 ISG15 ISG20 ITGB1 KLF5 KRT14 KRT16 LMO4 LRRC8A MAP4K4 MIDN MXD1 NECTIN4 NET1 NEURL3 NOCT NOP53 NOSIP NUPR1 NXPH3 OASL OTUD1 PGF PGP PIM1 PIM3 PLAU PLAUR PLEKHA4 PLEKHH3 PLK2 PMAIP1 PPM1K PPP1R15A PPP4C PRR15 PRR5L PRSS23 PSMC4 PTGER4 RBM10 RBM47 RHEBL1 RHOB RIGI RNPEPL1 RSAD2 RWDD1 S100A9 S1PR5 SAMHD1 SDC4 SEMA4B SERPINE1 SGK1 SLC25A25 SLC25A37 SP6 SSH1 TENT5A TENT5B TNFSF10 TNFSF15 TNIP1 TRIB1 TRIM33 TXNIP TYMP UBC UPF2 UPF3B WARS1 XBP1 ZBTB32 ZBTB7B ZC3HAV1 ZNF703 ZNF750 ZNFX1

Column: ppat.1009028.s005.xlsx-DEGs-pGL3_8hr_vs_H2O_n_2_469_DEGs_padj_0_05
Genes (456): AARS1 ABCD1 ABCG1 ADAP1 ADGRA3 ADGRG1 ADM2 ADPRS AFG2A AHDC1 AIM2 AJUBA ALPK1 ANKFY1 ANKRD22 ANKS1A ANKZF1 APOBEC3A APOBEC3F APOBEC3G APOL1 APOL2 APOL3 APOL4 APOL6 AQP3 AREG ARID5A ARMCX1 ARSI ARTN ATF3 B3GNT7 B4GALT5 BAK1 BATF2 BCL2L13 BICD2 BIN1 BIRC3 BLACAT1 BMAL2 BST2 BTG2 BTN3A1 BTN3A2 BTN3A3 C17orf67 CALHM5 CARD10 CARD6 CASP1 CASP10 CASP7 CAVIN2 CBR3 CBX4 CCND3 CD274 CDC42EP1 CDKN2C CEACAM1 CEBPA CERS3 CHAC1 CHEK2 CIRBP CIRSR CITED4 CLDN1 CLEC17A CLEC7A CLOCK CMPK2 CMTR1 CNN3 CNP COL8A1 CPEB3 CRISPLD2 CSF1 CSRNP1 CTNNBL1 CX3CL1 CXCL10 CXCL11 CYP2J2 CYP2W1 CYP4B1 DCAF10 DCLRE1C DDIT3 DDX5 DDX60 DDX60L DENND2C DHX58 DLG3 DLX3 DNAJA1 DNAJB9 DNAJC3 DOK1 DST DTX3L EFNB1 EFNB2 EHD4 EIF2AK2 ELK4 EMP1 EPSTI1 ERAP2 ETV7 EXOC3L1 EZR F2RL1 F3 FAM107B FAM111A FAM135A FBXL18 FBXO6 FGF2 FHL2 FLRT2 FNDC3A FOXN1 FRMPD1 FST FZD4 FZD5 GBP1 GBP3 GBP4 GCA GJB2 GLUL GMPR GOLPH3L GPAT3 GPBP1 GPCPD1 GPR180 GPT2 GRB10 GSK3B GTPBP1 HAS3 HCAR2 HELZ2 HERC5 HERC6 HERPUD1 HES4 HES7 HIP1R HLA-F HRH2 HSCB HSH2D HSP90B1 HSPA5 HSPA6 HYCC1 IFFO2 IFI16 IFI35 IFI44 IFI44L IFIH1 IFIT1 IFIT2 IFIT3 IFNL1 IFNL2 IGFBP6 IL15 IL15RA IL1B IL22RA1 IL36G IL4I1 IL6ST IL7R IRF1 IRF2 IRF7 ISG15 ISG20 ITGA5 IVNS1ABP JADE2 JAK2 JARID2 KCNN4 KCNQ4 KCNS3 KIAA0040 KLHDC7B KPLCE KRT15 KRT19 KRT80 LAMP3 LAP3 LGALS8 LGALS9 LHFPL2 LIN52 LMO2 LMO4 LMO7 LRRC8A LYSMD2 MAB21L4 MACC1 MALSU1 MANF MAP4K4 MAP7D1 MARCKSL1 MAST4 MASTL MAT2A MDM2 MIIP MLKL MMRN2 MTHFD2 MX1 MX2 MXD1 MYCBP2 MYD88 NAMPT NCF2 NCOA7 NDRG1 NEDD1 NEDD4L NEURL3 NFE2L3 NKX3-1 NLRC5 NMI NOCT NOD1 NOD2 NT5C3A NT5DC2 NT5E NUB1 NUDCD1 NUMBL NUPR1 NXPH3 OAS1 OAS2 OAS3 OASL ODC1 OGFR OPTN OTUD1 P2RY2 PARP10 PARP12 PARP14 PARP8 PARP9 PCGF5 PDCD1LG2 PDIA4 PDLIM7 PGBD5 PGF PHACTR3 PHACTR4 PLAAT2 PLAAT4 PLAU PLAUR PLCG2 PLEKHA4 PLEKHA7 PLSCR1 PLXNA2 PMAIP1 PMEPA1 PML PNP PNPT1 PNRC1 PODXL PPARD PPM1K PPP1R14C PPP1R15A PRDM8 PRICKLE2 PRKD2 PRR15 PRR5L PRSS23 PSMB10 PTGER4 PTGS2 PTHLH PTPN1 RAD9A RAET1L RASGRP3 RBCK1 RBM43 RBMS2 RHEBL1 RIGI RIPOR2 RMI1 RNF114 RNF122 RNF149 RNF213 ROBO4 RPS6KA5 RPS6KC1 RSAD2 RTP4 RXRG S1PR2 SAMD4A SAMD9 SAMD9L SAMHD1 SAR1A SAT1 SDF2L1 SEC24D SECTM1 SEL1L SEMA3A SEMA3D SERPINB2 SERPINB5 SGK3 SH3KBP1 SH3TC1 SHFL SIDT1 SLC15A3 SLC1A3 SLC20A1 SLC25A28 SLC25A37 SLC2A12 SLC2A3 SLC38A2 SLC45A4 SLC7A11 SLC8A2 SLFN5 SMARCA5 SMG7 SP100 SP110 SP140L SPOP SQOR SRPK2 SRSF5 SRSF6 ST3GAL1 ST3GAL5 ST8SIA4 STARD4 STARD5 STAT1 STAT2 STC2 STIM2 STX17 SWT1 SYNPO2L TDRD7 TENT2 TENT5A TENT5C TEP1 TGFA TGFBR2 THAP3 THEMIS2 THSD1 TLR3 TM4SF1 TMEM106A TMEM140 TMEM154 TMEM171 TMEM229B TMEM62 TMEM63A TMEM86A TMEM92 TMX1 TNFRSF8 TNFSF10 TNFSF15 TNFSF18 TNIP1 TRAFD1 TRANK1 TRIB3 TRIM14 TRIM16 TRIM21 TRIM22 TRIM38 TRIM5 TRIM56 TRIM69 TRMT44 TTC22 TTLL11 TTPAL TXNIP TYSND1 UBA7 UBC UBE2L6 UNC93B1 USF1 USP18 VANGL2 VDR VEGFC VEZF1 VLDLR VPS37B WARS1 WDR25 WNT7B XAF1 XBP1 XRN1 ZBTB32 ZBTB7A ZC3HAV1 ZFAND2A ZFYVE26 ZMAT3 ZNF165 ZNF618 ZNFX1 ZNRF2

Column: ppat.1009028.s005.xlsx-DEGs-Unnamed_17
Genes (457): AARS1 ABCD1 ABCG1 ADAP1 ADGRA3 ADGRG1 ADM2 ADPRS AFG2A AHDC1 AIM2 AJUBA ALPK1 ANKFY1 ANKRD22 ANKS1A ANKZF1 APOBEC3A APOBEC3F APOBEC3G APOL1 APOL2 APOL3 APOL4 APOL6 AQP3 AREG ARID5A ARMCX1 ARSI ARTN ATF3 B3GNT7 B4GALT5 BAK1 BATF2 BCL2L13 BICD2 BIN1 BIRC3 BLACAT1 BMAL2 BST2 BTG2 BTN3A1 BTN3A2 BTN3A3 C17orf67 CALHM5 CARD10 CARD6 CASP1 CASP10 CASP7 CAVIN2 CBR3 CBX4 CCND3 CD274 CDC42EP1 CDKN2C CEACAM1 CEBPA CERS3 CHAC1 CHEK2 CIRBP CIRSR CITED4 CLDN1 CLEC17A CLEC7A CLOCK CMPK2 CMTR1 CNN3 CNP COL8A1 CPEB3 CRISPLD2 CSF1 CSRNP1 CTNNBL1 CX3CL1 CXCL10 CXCL11 CYP2J2 CYP2W1 CYP4B1 DCAF10 DCLRE1C DDIT3 DDX5 DDX60 DDX60L DENND2C DHX58 DLG3 DLX3 DNAJA1 DNAJB9 DNAJC3 DOK1 DST DTX3L EFNB1 EFNB2 EHD4 EIF2AK2 ELK4 EMP1 EPSTI1 ERAP2 ETV7 EXOC3L1 EZR F2RL1 F3 FAM107B FAM111A FAM135A FBXL18 FBXO6 FGF2 FHL2 FLRT2 FNDC3A FOXN1 FRMPD1 FST FZD4 FZD5 GBP1 GBP3 GBP4 GCA GJB2 GLUL GMPR GOLPH3L GPAT3 GPBP1 GPCPD1 GPR180 GPT2 GRB10 GSK3B GTPBP1 HAS3 HCAR2 HELZ2 HERC5 HERC6 HERPUD1 HES4 HES7 HIP1R HLA-F HRH2 HSCB HSH2D HSP90B1 HSPA5 HSPA6 HYCC1 IFFO2 IFI16 IFI35 IFI44 IFI44L IFIH1 IFIT1 IFIT2 IFIT3 IFNL1 IFNL2 IGFBP6 IL15 IL15RA IL1B IL22RA1 IL36G IL4I1 IL6ST IL7R IRF1 IRF2 IRF7 ISG15 ISG20 ITGA5 IVNS1ABP JADE2 JAK2 JARID2 KCNN4 KCNQ4 KCNS3 KIAA0040 KLHDC7B KPLCE KRT15 KRT19 KRT80 LAMP3 LAP3 LGALS8 LGALS9 LHFPL2 LIN52 LMO2 LMO4 LMO7 LRRC8A LYSMD2 MAB21L4 MACC1 MALSU1 MANF MAP4K4 MAP7D1 MARCKSL1 MAST4 MASTL MAT2A MDM2 MIIP MLKL MMRN2 MTHFD2 MX1 MX2 MXD1 MYCBP2 MYD88 NAMPT NCF2 NCOA7 NDRG1 NEDD1 NEDD4L NEURL3 NFE2L3 NKX3-1 NLRC5 NMI NOCT NOD1 NOD2 NT5C3A NT5DC2 NT5E NUB1 NUDCD1 NUMBL NUPR1 NXPH3 OAS1 OAS2 OAS3 OASL ODC1 OGFR OPTN OTUD1 P2RY2 PARP10 PARP12 PARP14 PARP8 PARP9 PCGF5 PDCD1LG2 PDIA4 PDLIM7 PGBD5 PGF PHACTR3 PHACTR4 PLAAT2 PLAAT4 PLAU PLAUR PLCG2 PLEKHA4 PLEKHA7 PLSCR1 PLXNA2 PMAIP1 PMEPA1 PML PNP PNPT1 PNRC1 PODXL PPARD PPM1K PPP1R14C PPP1R15A PRDM8 PRICKLE2 PRKD2 PRR15 PRR5L PRSS23 PSMB10 PTGER4 PTGS2 PTHLH PTPN1 RAD9A RAET1L RASGRP3 RBCK1 RBM43 RBMS2 RHEBL1 RIGI RIPOR2 RMI1 RNF114 RNF122 RNF149 RNF213 ROBO4 RPS6KA5 RPS6KC1 RSAD2 RTP4 RXRG S1PR2 SAMD4A SAMD9 SAMD9L SAMHD1 SAR1A SAT1 SDF2L1 SEC24D SECTM1 SEL1L SEMA3A SEMA3D SERPINB2 SERPINB5 SGK3 SH3KBP1 SH3TC1 SHFL SIDT1 SLC15A3 SLC1A3 SLC20A1 SLC25A28 SLC25A37 SLC2A12 SLC2A3 SLC38A2 SLC45A4 SLC7A11 SLC8A2 SLFN5 SMARCA5 SMG7 SOD2 SP100 SP110 SP140L SPOP SQOR SRPK2 SRSF5 SRSF6 ST3GAL1 ST3GAL5 ST8SIA4 STARD4 STARD5 STAT1 STAT2 STC2 STIM2 STX17 SWT1 SYNPO2L TDRD7 TENT2 TENT5A TENT5C TEP1 TGFA TGFBR2 THAP3 THEMIS2 THSD1 TLR3 TM4SF1 TMEM106A TMEM140 TMEM154 TMEM171 TMEM229B TMEM62 TMEM63A TMEM86A TMEM92 TMX1 TNFRSF8 TNFSF10 TNFSF15 TNFSF18 TNIP1 TRAFD1 TRANK1 TRIB3 TRIM14 TRIM16 TRIM21 TRIM22 TRIM38 TRIM5 TRIM56 TRIM69 TRMT44 TTC22 TTLL11 TTPAL TXNIP TYSND1 UBA7 UBC UBE2L6 UNC93B1 USF1 USP18 VANGL2 VDR VEGFC VEZF1 VLDLR VPS37B WARS1 WDR25 WNT7B XAF1 XBP1 XRN1 ZBTB32 ZBTB7A ZC3HAV1 ZFAND2A ZFYVE26 ZMAT3 ZNF165 ZNF618 ZNFX1 ZNRF2
